Source: Rummagene, which extracts columns of genes from supplementary tables. Genes are given as human symbols even where the study used another organism, and not in the table's order.

Genes (1058): AADAC, AASDHPPT, ABCA6, ABCB8, ABCE1, ABCF1, ABCF2, ACADSB, ACER3, ACLY, ACOX1, ACOX3, ACSM1, ACTL6A, ACTN4, ACTR10, ACTR5, ACVR2A, ADAM15, ADAM9, ADAR, ADCY4, ADGRA2, ADGRL1, ADH5, AEBP2, AFG3L2, AFM, AGPAT2, AIF1, AIFM1, AK4, AKAP9, AKR1D1, ALCAM, ALDH1L1, ALDH8A1, ALDOB, ALG6, ALG9, AMD1, AMFR, ANGPTL3, ANKFY1, ANKRD17, ANP32A, ANPEP, ANXA4, AP1G1, AP2A1, AP2A2, AP2B1, AP3S2, APIP, APOH, AQP11, AQR, ARAF, ARAP1, ARCN1, ARFGAP1, ARFGAP2, ARHGAP6, ARIH1, ARIH2, ARL4A, ARMC8, ART3, ASCC2, ASH1L, ASH2L, ASZ1, ATG16L1, ATG7, ATL2, ATP11C, ATP5F1A, ATP5F1E, ATP5IF1, ATP5MG, ATP5MK, ATP5PD, ATP6V0A1, ATP6V1A, ATP6V1D, ATP8B1, ATP9B, ATXN3, AUP1, BACH1, BBX, BCAP31, BCAR3, BCAS2, BCL2L13, BCL2L2, BECN1, BMP1, BMPR1A, BRCC3, BRWD1, BTBD3, BTBD6, BTRC, C1S, CACNA1D, CACYBP, CALCRL, CALD1, CALM2, CALU, CAPN7, CAPNS1, CAPRIN1, CARD10, CARM1, CASK, CASP3, CBX2, CBX7, CCHCR1, CCNC, CCNDBP1, CCNL1, CCT5, CCT7, CCT8, CD2BP2, CDC26, CDC42BPB, CDC42EP1, CDC42EP4, CDC50B, CDK16, CDK5, CDK8, CDK9, CDKL2, CELF1, CEMIP2, CEP63, CERS2, CERS6, CES1, CETN2, CFAP20, CFL2, CHCHD1, CHCHD7, CHD1, CHD4, CHKA, CHMP2A, CHMP7, CHPT1, CHST2, CHST7, CIZ1, CLCN3, CLCN7, CLDN2, CLEC7A, CLIC1, CLIP1, CLK1, CLK4, CLOCK, CLPTM1, CLTA, CLTB, CLYBL, CNOT3, CNOT6L, CNOT7, CNTN3, COBLL1, COG4, COL6A2, COMMD1, COMMD8, COPB1, COPS7A, COPS7B, COQ2, COX7A2, COX7B, CPD, CPNE2, CPOX, CPSF1, CRBN, CRIPT, CRKL, CRYZL1, CSDE1, CSE1L, CSTF3, CTDSP1, CTNNB1, CTSB, CTSS, CUEDC2, CUL1, CUL4A, CUL5, CXADR, CXXC1, CYCS, CYP2R1, DAZAP1, DBT, DCAF11, DCTN2, DDT, DDX1, DDX24, DDX27, DDX3X, DDX3Y, DDX5, DDX50, DDX52, DDX6, DEDD, DEK, DENR, DGCR2, DHRSX, DHX15, DHX16, DHX29, DHX35, DHX8, DLD, DMGDH, DMTF1, DNAJA2, DNAJB4, DNAJB9, DNAJC5, DNAJC8, DNASE1L1, DNASE2B, DNM2, DPH3, DPH7, DPM1, DPM2, DRG1, DTNB, DUSP10, DUSP11, DUSP16, DYNLT3, DYRK3, EBAG9, ECE1, EDNRB, EED, EGLN2, EHMT1, EHMT2, EIF2B5, EIF3A, EIF3B, EIF3H, EIF4G2, EIF5, ELF2, ELOA, ELOVL1, ELP3, EMC4, ENC1, ENPEP, ENPP1, EP300, EPAS1, EPB41, EPHA1, EPM2AIP1, EPN1, EPRS1, EPS8L2, ERAP1, ERCC3, ERCC5, ERP44, ESD, ESRRB, ETFDH, EXOC8, EXOSC1, EXOSC8, EXT1, EXTL3, F12, F2, FA2H, FAAH, FANCC, FANCL, FBH1, FBXL6, FBXO25, FBXO28, FBXO34, FBXO38, FBXO42, FBXO9, FBXW4, FCGR2B, FECH, FGFR1OP2, FGFR2, FIZ1, FKBP7, FOXO1, FOXRED1, FRMD4B, FRMD6, FRS2, FTCD, FURIN, FYRD1, FZD1, GABARAP, GABARAPL2, GABPA, GALNT10, GALNT2, GANAB, GART, GATAD1, GATB, GC, GCC2, GCDH, GCGR, GCNT2, GDE1, GDI1, GDPD2, GEMIN4, GET3, GGA1, GGCX, GKAP1, GLE1, GLRX2, GLRX3, GLUD1, GLUL, GMEB2, GNG5, GOLGA4, GOPC, GORASP2, GPC4, GPCPD1, GPD2, GPIHBP1, GPR22, GPR65, GPS1, GRTP1, GSDMD, GSE1, GSTP1, GTF2B, GTF2E2, GTF2IRD1, GTF2IRD2, GTF3C2, GTPBP6, H1-0, H2AC21, H3-3B, HACD1, HADH, HAGHL, HAO1, HAUS1, HDLBP, HECA, HERC2, HERC4, HERPUD1, HEXB, HIF1A, HIGD1A, HMBS, HMG20B, HNF1B, HNRNPA2B1, HNRNPDL, HNRNPL, HNRNPU, HNRNPUL1, HOXB4, HPRT1, HPS3, HPS5, HS2ST1, HSF2, HSF4, HSP90AA1, HSP90AB1, HSPA5, HSPE1, HUWE1, IARS1, ICOS, ID2, IDE, IDH2, IDI1, IFIH1, IFT172, IFT20, IFT88, IL10RB, IL1RAP, IMPA1, IMPACT, ING4, INPP5B, INSIG1, INSIG2, IPMK, IPO5, IQCC, IQGAP2, IRAK2, IREB2, IRGM, ISCA1, ISG20L2, ITGA5, ITGA7, ITGAV, ITPRID2, ITSN2, IVNS1ABP, JAK1, JAK2, JMJD1C, JPT1, KAT2A, KAT7, KBTBD2, KBTBD3, KCNN2, KDM1B, KDM4B, KEAP1, KHSRP, KLC1, KLHL2, KPNA1, KPNA2, KPNA3, KPNB1, KRAS, KRIT1, KTN1, LAMC1, LAMTOR2, LANCL2, LAPTM4B, LARGE1, LCP2, LETMD1, LGALS8, LGTN, LHFPL6, LIAS, LIFR, LIN7C, LMNA, LNX2, LPCAT3, LRIG1, LRP11, LRPPRC, LSM12, LSM2, LTA4H, LUC7L2, LUZP1, LYPLA1, LYRM2, MAD2L2, MAML1, MAN1A2, MAOB, MAP1LC3A, MAP2K1, MAP2K4, MAP2K7, MAP3K11, MAP3K4, MAPK14, MAPK6, MAPKAPK2, MASP1, MASP2, MAT2A, MBD1, MCAT, MCCC1, MCRS1, MDH1, MDM2, MED15, MED16, MED22, MEN1, MET, METAP1, METTL9, MGAT4B, MIA2, MIB1, MICU1, MKNK2, MLF2, MLX, MOB3B, MORF4L1, MPG, MPPE1, MRPL1, MRPL13, MRPL18, MRPL20, MRPL39, MRPL52, MRPS15, MRPS18C, MRPS25, MRPS26, MS4A7, MSH2, MSRA, MSRB1, MTG1, MTMR2, MTOR, MTPAP, MTRF1, MTRF1L, MTUS1, MUS81, MXI1, MYLK, MYO5B, MYO6, N4BP2, NAA16, NAB1, NAE1, NAGS, NAMPT, NAPA, NBR1, NCAPH2, NCBP2, NCDN, NCOA4, NCOA6, NDUFA5, NDUFAB1, NDUFB10, NDUFB2, NDUFB4, NDUFB5, NDUFB9, NDUFS4, NECAB1, NECTIN2, NEO1, NFATC3, NFS1, NFU1, NHERF1, NIT1, NIT2, NKIRAS2, NOB1, NOCT, NOL6, NOL7, NONO, NOTCH1, NOXO1, NPC2, NPNT, NPRL2, NR1H2, NR5A2, NSMAF, NSUN3, NT5C, NTRK2, NUDT21, NUDT4, NUMB, NUP133, NUP155, NUP88, NUP98, OCIAD2, OGDH, OGT, OPRL1, OPTN, ORC4, OSBPL11, OTUB1, OTUD7B, P2RY12, P4HB, PA2G4, PABPC1, PABPC4, PAFAH1B1, PAICS, PAIP2, PALD1, PAM, PAM16, PAPOLA, PAPSS1, PARD3, PARVA, PCNA, PCYT1A, PDCD5, PDE6D, PDHB, PDIA3, PDLIM5, PECR, PEX5, PFKFB2, PHF12, PI4K2A, PIAS1, PIAS3, PICALM, PIGA, PIGT, PIK3R1, PIK3R2, PJA1, PKHD1, PKIG, PKN2, PKP2, PLD1, PLEKHA3, PLEKHF2, PLEKHG3, PLG, PLSCR2, PLTP, PML, PMPCB, POLE4, POLR1D, POLR1F, POLR1H, POLR2G, POLR2K, POLR3G, POLR3H, POM121, PON3, POU6F1, PPARG, PPFIBP1, PPM1A, PPM1G, PPP1R10, PPP1R15B, PPP1R1A, PPP1R8, PPP4R1, PPP4R3A, PRDX1, PRDX5, PRF1, PRKAA2, PRKAR2A, PROC, PRPF38A, PRPF40A, PRPF8, PRPSAP2, PRUNE1, PSEN1, PSMB10, PSMB5, PSMB7, PSMC6, PSMD11, PSMD12, PSMD14, PSMD7, PSME3, PSME4, PTBP3, PTGS1, PTK2B, PTMA, PTP4A2, PTPN1, PTPN9, PTPRA, PTPRE, PTPRF, PTPRJ, PTPRK, RAB10, RAB2A, RAB33B, RAB34, RAB5A, RAB6A, RAB9A, RABEP1, RAD1, RAD17, RAD21, RAF1, RAI2, RANBP2, RANBP9, RAPGEF4, RASSF3, RB1, RBAK, RBM10, RBM12, RBM14, RBM15, RBM18, RBM26, RBM6, RBP4, RDH5, RDX, RER1, REXO1, RFC1, RFXANK, RGN, RGS5, RHBDL2, RHOT2, RIDA, RIN2, RIOK3, RNF10, RNF11, RNF166, RNF167, RNF20, RNF25, RNF40, RNF41, ROCK1, RPF2, RPL30, RPL35A, RPL4, RPL7A, RPS3, RPS3A, RPS6KA4, RRAGA, RRAS2, RSAD1, RSU1, RUFY1, RUFY3, RXRB, S100A10, S1PR5, SARAF, SART1, SASH1, SCAF8, SCAMP4, SCARB1, SCMH1, SCNM1, SCP2, SCRIB, SDHB, SDHD, SEC14L2, SEC22C, SEC23A, SEC23B, SEC24D, SEC61A2, SEC62, SEH1L, SEL1L, SELENOK, SELENOP, SEMA6D, SENP2, SENP3, SERBP1, SERPINC1, SERPINF2, SERTAD2, SGK3, SGPL1, SGSH, SH3GLB1, SHPRH, SIRT1, SKIC2, SLC12A2, SLC15A4, SLC16A2, SLC23A2, SLC25A11, SLC25A13, SLC26A9, SLC27A3, SLC30A5, SLC30A6, SLC30A7, SLC35F5, SLC37A4, SLC3A2, SLC44A1, SLC4A2, SLC4A4, SLC71A2, SLC7A6OS, SLC9A8, SLK, SMAD1, SMARCAD1, SMC1A, SMC3, SMPD1, SMTN, SMU1, SMUG1, SNAPC4, SNIP1, SNX1, SNX13, SNX3, SNX4, SNX5, SNX7, SNX9, SOX5, SPAG9, SPAST, SPG7, SPRR2A, SQOR, SRP14, SRP19, SRP72, SRSF4, SS18, SSB, SSH3, SSR3, ST13, ST6GALNAC6, ST7, STAG2, STAM, STK25, STK3, STRADB, STRAP, STRBP, STRN4, STX5, SUCLG1, SUGP1, SUGT1, SUPT4H1, SUPT5H, SUPT6H, SURF1, SUSD2, SYNCRIP, SYPL1, TAB3, TAF12, TAF13, TAF6, TAF9, TANK, TARDBP, TARS1, TBC1D13, TBC1D8, TBCD, TBL1X, TBL2, TBP, TCF12, TCP1, TDG, TDO2, TDRD3, TECR, TENT2, TEP1, TERF2, TERF2IP, TEX2, TEX261, TFG, TGFBR1, THNSL1, THOC1, THUMPD1, TIA1, TIMM13, TJAP1, TJP1, TM4SF4, TM9SF2, TM9SF3, TMBIM6, TMEM14C, TMEM161A, TMEM38B, TMEM9B, TMPRSS2, TMPRSS6, TMX1, TOLLIP, TOMM70, TOP1, TOP2B, TOR3A, TPD52L2, TPGS1, TPI1, TPK1, TPR, TRAPPC3, TRIM2, TRIM25, TRIM33, TRIM41, TRIP12, TRIP4, TRPC4AP, TSLIG1, TSN, TSNAX, TTC3, TUBA1A, TUG1, TULP4, TWNK, TXN, TXNL4A, TXNRD1, TYK2, UBAC1, UBAP1, UBAP2L, UBE2E2, UBE2E3, UBE2J1, UBE2J2, UBE2K, UBE2N, UBE2Q2, UBE3B, UBR1, UBR5, UCK1, UHRF2, ULK1, UQCRB, USH2A, USP10, USP19, USP25, USP28, USP30, USP38, USP5, USP6NL, USP7, USP8, USP9X, VAMP8, VAPA, VAPB, VBP1, VDAC2, VMP1, VPS16, VPS26C, VPS29, VPS33A, VPS4B, VTI1A, WASF2, WASHC3, WBP11, WBP2, WBP4, WDR45B, WIZ, WNT5A, WSB2, WT1, XPC, XPO7, XPR1, XRN2, XYLT2, YBX3, YKT6, YOD1, YRDC, YTHDF2, YTHDF3, YWHAE, YWHAQ, YWHAZ, ZBED4, ZBTB14, ZBTB33, ZBTB45, ZBTB7A, ZDHHC6, ZFAND6, ZFR, ZFYVE26, ZMPSTE24, ZMYND11, ZNF292, ZNF496, ZRANB1, ZXDA, ZZZ3
Column: pone.0083988.s001.xlsx-4_Genes-6-months_Rapa-SYMBOL; pone.0083988.s002.xlsx-4_Genes-6-months_Rapa-SYMBOL
Caption: ppm of rapamycin starting at four months of age. Figures S1 and S2 in **File S1**  Supporting information file containing Figures S1–S7, Tables S1–S4, supplementary methods, and detail descriptions of the tabs in File 2, 3, and 4. Figure S1: Body weight data for mice from 5 to 21 months of age. Figure S2: Food consumption data for mice from 5 to 24 months of age. Table S1: Survival analysis of C57BL/6 mice fed Rapamycin. Table S2: Fitted Gompertz Mortality Models. Table S3: Tissue Weights at 25 months of age. Figure S3: Phosphorylated S6/Total S6 ratio shows no change among all the groups. Figure S4: Gene analysis shows that Rapa-2 males share many genes that change in Rapa Female mice. Figure S5: Validation of genes in the mitochondria dysfunction and estrogen receptor signaling pathways. Table S4: Gene enrichment analysis using DAVID bioinformatics resources. Figure S6: Gene analysis shows significant gene changes in 6-months Rapa female mice. Figure S7: Fibroblasts pretreated with Rapa are more sensitive to oxidative stressors.(XLSX)  Click here for additional data file

Genes (61): CARM1, CCNC, DDX5, ERCC3, ESR1, G6PC1, G6PC3, GRB2, GTF2F1, GTF2F2, GTF2H2, GTF2H3, GTF2H4, HDAC3, HRAS, IGFBP1, KAT2B, KRAS, MAP2K1, MAP2K2, MAPK1, MAPK3, MED1, MED10, MED12, MED15, MED18, MED20, MED21, MED23, MED24, MED27, MED30, MED31, MED4, MED6, MNAT1, NCOA3, NRAS, PCK1, POLR2D, POLR2E, POLR2F, POLR2G, RAF1, RBFOX2, RRAS2, SHC1, SMARCA4, SPEN, SRA1, TAF10, TAF11, TAF12, TAF13, TAF15, TAF6, TAF9, TAF9B, TBP, TRRAP
Column: pone.0083988.s003.xlsx-1_Estrogen_Receptor_S_04-25-Symbol
Caption: female and the transcripts that change for the 13 shared pathways are found in **File S3**  File containing data for genes significantly changed in pathways found to be shared by Rapa-2 male and Rapa female. (XLSX)  Click here for additional data file

Genes (48): ACTA2, ACTB, ACTN1, ACTN4, AKT3, ARNT, ATM, BCL2, EIF1AY, EIF2B1, EIF2B2, EIF2B5, EIF2S3, ELAVL1, FLT1, FOXO1, GRB2, HIF1A, HRAS, KRAS, MAP2K1, MAP2K2, MAPK1, MAPK3, NOS3, NRAS, PIK3C2A, PIK3CA, PIK3CB, PIK3CG, PIK3R2, PIK3R3, PIK3R4, PRKCA, PTK2, PTK2B, PTPN11, PXN, RAF1, ROCK1, ROCK2, RRAS2, SHC1, VCL, VEGFA, VEGFC, VEGFD, YWHAE
Column: pone.0083988.s003.xlsx-2_VEGF_Signaling_04-25-Symbol

Genes (51): AKT3, ATM, CBLC, CHUK, CRK, CRKL, E2F2, E2F4, E2F5, E2F6, GRB2, HDAC11, HDAC2, HDAC3, HDAC4, HDAC5, HDAC6, HDAC7, HRAS, IKBKB, IKBKE, IKBKG, KRAS, MAP2K1, MAP2K2, MAPK1, MAPK3, MDM2, MECOM, NFKB1, NRAS, PA2G4, PIK3C2A, PIK3CA, PIK3CB, PIK3CG, PIK3R2, PIK3R3, PIK3R4, PTPN11, RAF1, RB1, RBL1, RRAS2, SIN3A, SMAD3, STAT5A, TFDP1, TGFBR1, TGFBR2, TP53
Column: pone.0083988.s003.xlsx-3_Chronic_Myeloid_L_04-25-Symbol

Genes (48): AKT3, ATM, EGFR, ELF1, ELF2, ELK3, ETS1, ETS2, GRB2, HDAC11, HDAC2, HDAC3, HDAC4, HDAC5, HDAC6, HDAC7, HRAS, HSP90AB1, HSP90B1, KRAS, MAP2K1, MAP2K2, MAPK1, MAPK3, NRAS, PDPK1, PIK3C2A, PIK3CA, PIK3CB, PIK3CG, PIK3R2, PIK3R3, PIK3R4, PPP2R1A, PPP2R2C, PPP2R5B, PPP2R5D, PPP2R5E, PTGES3, RAF1, RB1, RRAS2, SHC1, TERF2, TERF2IP, TERT, TP53, TPP1
Column: pone.0083988.s003.xlsx-4_Telomerase_Signaling_04-25-Symbol

Genes (83): ACTA2, ACTB, ACTN1, ACTN4, ACTR3, AKT3, ARF3, ARF6, ARPC1A, ARPC1B, ARPC4, ARPC5, ARPC5L, ATM, BCAR1, BCAR3, CAPN1, CAPN2, CAPN6, CAPN7, CAPNS1, CAV1, CDC42, CRK, CRKL, FYN, GRB2, HRAS, ILK, ILKAP, ITGA1, ITGA5, ITGAD, ITGAE, ITGAV, ITGB5, KRAS, MAP2K1, MAP2K2, MAP2K4, MAP3K11, MAPK1, MAPK3, MPRIP, MYL12A, MYL12B, MYLK, NCK1, NEDD9, NRAS, PAK4, PARVA, PIK3C2A, PIK3CA, PIK3CB, PIK3CG, PIK3R2, PIK3R3, PIK3R4, PPP1CB, PTEN, PTK2, PXN, RAC1, RAF1, RALA, RAP1B, RAP2A, RAPGEF1, RHOB, RHOC, RHOJ, RHOT1, RHOT2, RHOU, RND3, ROCK1, RRAS2, SHC1, TSPAN2, VCL, WASL, WIPF1
Column: pone.0083988.s003.xlsx-5_Integrin_Signaling_04-25-Symbol

Genes (87): AIFM1, APH1B, APP, ATP5F1A, ATP5F1B, ATP5MC2, ATP5PB, ATP5PF, ATPAF2, BACE1, CASP3, CASP8, CASP9, CAT, COX10, COX11, COX15, COX17, COX5A, COX5B, COX6A1, COX6B1, COX6C, COX7A1, COX7A2, COX7B, COXFA4, CYB5A, CYB5R3, CYC1, DHODH, FIS1, GLRX2, GPD2, HSD17B10, MAOB, MAP2K4, MAPK12, MAPK9, NDUFA1, NDUFA10, NDUFA12, NDUFA2, NDUFA3, NDUFA5, NDUFA6, NDUFA7, NDUFA8, NDUFA9, NDUFAB1, NDUFAF1, NDUFB10, NDUFB11, NDUFB2, NDUFB3, NDUFB4, NDUFB5, NDUFB6, NDUFB7, NDUFB9, NDUFS2, NDUFS3, NDUFS4, NDUFS6, NDUFV1, NDUFV3, OGDH, PARK7, PDHA1, PRDX3, PRDX5, PSEN1, PSEN2, RHOT2, SDHB, SDHC, SDHD, SOD2, SURF1, TRAK1, TXN2, UQCR10, UQCR11, UQCRC1, UQCRC2, UQCRH, XDH
Column: pone.0083988.s003.xlsx-6_Mito_Function_04-25-Symbol

Genes (83): ABCC2, ACTA2, ACTB, AKR1A1, AKR7A2, ATF4, ATM, BACH1, CAT, CDC34, CLPP, CUL3, DNAJA2, DNAJA3, DNAJB12, DNAJB2, DNAJB4, DNAJB6, DNAJB9, DNAJC10, DNAJC14, DNAJC15, DNAJC16, DNAJC19, DNAJC4, DNAJC5, DNAJC7, DNAJC8, EPHX1, FMO1, FOS, FTH1, GCLC, GCLM, GSTK1, GSTM1, GSTM3, GSTM5, GSTP1, GSTT1, HERPUD1, HRAS, KEAP1, KRAS, MAFG, MAFK, MAP2K1, MAP2K2, MAP2K4, MAP2K5, MAP2K7, MAP3K1, MAPK1, MAPK3, MAPK9, MGST1, MGST3, NFE2L2, NQO1, NQO2, NRAS, PIK3C2A, PIK3CA, PIK3CB, PIK3CG, PIK3R2, PIK3R3, PIK3R4, PMF1, PRDX1, PRKCA, PRKD3, RAF1, RRAS2, SLC35A2, SOD1, SOD2, SOD3, TXN, UBE2E3, UBE2K, USP14, VCP
Column: pone.0083988.s003.xlsx-7_NRF2_Signaling_04-25-Symbol

Genes (123): ANAPC4, ANAPC5, BAG1, BIRC2, BTRC, CDC34, CRYAB, CUL1, DNAJB12, DNAJB2, DNAJB4, DNAJB6, DNAJB9, DNAJC10, DNAJC12, DNAJC14, DNAJC15, DNAJC16, DNAJC19, DNAJC2, DNAJC24, DNAJC4, DNAJC5, DNAJC7, DNAJC8, ELOB, ELOC, FBXW7, FZR1, HLA-A, HLA-B, HSP90AB1, HSP90B1, HSPA4, HSPA5, HSPA8, HSPA9, HSPB6, HSPD1, HSPE1, MDM2, MED20, NEDD4, NEDD4L, PAN2, PSMA4, PSMA7, PSMB1, PSMB10, PSMB2, PSMB4, PSMB5, PSMB6, PSMB7, PSMB8, PSMB9, PSMC1, PSMC2, PSMC3, PSMC5, PSMD10, PSMD11, PSMD12, PSMD13, PSMD14, PSMD2, PSMD4, PSMD5, PSMD6, PSMD7, PSMD9, PSME1, PSME2, SKP1, TRAF6, UBA1, UBE2A, UBE2D2, UBE2D3, UBE2D4, UBE2E3, UBE2F, UBE2G1, UBE2G2, UBE2I, UBE2J1, UBE2L3, UBE2L6, UBE2M, UBE2Q1, UBE2R2, UBE3A, UBE4B, UBR1, UCHL3, UCHL5, USO1, USP1, USP10, USP12, USP14, USP15, USP16, USP19, USP20, USP21, USP22, USP25, USP3, USP30, USP33, USP38, USP39, USP4, USP46, USP47, USP5, USP53, USP54, USP7, USP8, USP9X, VHL
Column: pone.0083988.s003.xlsx-8_Protein_Ubiquitination_04-25-Symbol

Genes (54): AKT3, ATM, CASP9, CCN1, CSNK2A2, FOS, FOXO1, GRB10, GRB2, HRAS, IGF1, IGFBP1, IGFBP7, JAK1, JAK2, KRAS, MAP2K1, MAP2K2, MAPK1, MAPK3, NEDD4, NRAS, PDPK1, PIK3C2A, PIK3CA, PIK3CB, PIK3CG, PIK3R2, PIK3R3, PIK3R4, PRKACA, PRKACB, PRKAG1, PRKAG2, PRKAR1A, PTK2, PTPN11, PXN, RAF1, RASA1, RPS6KB1, RRAS2, SHC1, SOCS2, SOCS4, SOCS5, SOCS6, SRF, STAT3, YWHAB, YWHAE, YWHAG, YWHAQ, YWHAZ
Column: pone.0083988.s003.xlsx-9_IGF-1_Signaling_04-25-Symbol

Genes (109): AKT3, ATM, BAG1, BCL2, CCL11, CCL5, CD163, CEBPA, CHP1, CHUK, ERCC3, ESR1, FKBP4, FOS, GRB2, GTF2E2, GTF2F1, GTF2F2, GTF2H2, GTF2H3, GTF2H4, HRAS, HSP90AB1, HSP90B1, HSPA4, HSPA5, HSPA8, HSPA9, IKBKB, IKBKE, IKBKG, IL1R2, IL1RN, JAK1, JAK2, KAT2B, KRAS, MAP2K1, MAP2K2, MAP2K4, MAP2K7, MAP3K1, MAPK1, MAPK12, MAPK3, MAPK9, MED1, MMP1, MNAT1, NCOA3, NFAT5, NFATC1, NFATC3, NFKB1, NRAS, PCK1, PIK3C2A, PIK3CA, PIK3CB, PIK3CG, PIK3R2, PIK3R3, PIK3R4, POLR2D, POLR2E, POLR2F, POLR2G, POU2F1, PPP3CA, PPP3CB, PPP3R1, PRKAA2, PRKAB1, PRKACA, PRKACB, PRKAG1, PRKAG2, PTGES3, RAC1, RAF1, RRAS2, SGK1, SHC1, SLPI, SMAD2, SMAD3, SMARCA2, SMARCA4, SRA1, STAT3, STAT5A, SUMO1, TAF10, TAF11, TAF12, TAF13, TAF15, TAF6, TAF9, TAF9B, TAT, TBP, TGFBR1, TGFBR2, TRAF6, TSC22D3, TSG101, UBE2I, VCAM1
Column: pone.0083988.s003.xlsx-10_Glucocorticoid_R_S_04-25-Symbol

Genes (77): AGO2, AKT3, ATM, EIF2A, EIF2AK1, EIF2B1, EIF2B2, EIF2B5, EIF2S3, EIF3A, EIF3B, EIF3D, EIF3F, EIF3G, EIF3H, EIF3I, EIF3K, EIF3L, EIF4A2, EIF4A3, EIF4E, EIF4G1, EIF5, GRB2, HRAS, KRAS, MAP2K1, MAP2K2, MAPK1, MAPK3, NRAS, PABPC1, PAIP1, PDPK1, PIK3C2A, PIK3CA, PIK3CB, PIK3CG, PIK3R2, PIK3R3, PIK3R4, PPP1CA, PPP1CB, PPP1R15A, RAF1, RPL12, RPL21, RPL22, RPL23, RPL27, RPL27A, RPL29, RPL3, RPL30, RPL31, RPL38, RPL39, RPL4, RPL41, RPL7A, RPL7L1, RPL9, RPLP0, RPLP1, RPS12, RPS14, RPS16, RPS19, RPS2, RPS21, RPS24, RPS25, RPS3, RPS3A, RPS4X, RRAS2, SHC1
Column: pone.0083988.s003.xlsx-11_eIF2_Signaling_04-25-Symbol

Genes (65): AGO2, AKT3, ATM, EIF1AY, EIF2A, EIF2B1, EIF2B2, EIF2B5, EIF2S3, EIF3A, EIF3B, EIF3D, EIF3F, EIF3G, EIF3H, EIF3I, EIF3K, EIF3L, EIF4A2, EIF4A3, EIF4E, EIF4EBP2, EIF4G1, GRB2, HRAS, ITGA5, KRAS, MAP2K1, MAP2K2, MAPK1, MAPK12, MAPK3, MTOR, NRAS, PABPC1, PAIP1, PAIP2, PDPK1, PIK3C2A, PIK3CA, PIK3CB, PIK3CG, PIK3R2, PIK3R3, PIK3R4, PPP2R1A, PPP2R2C, PPP2R5B, PPP2R5D, PPP2R5E, RAF1, RPS12, RPS14, RPS16, RPS19, RPS2, RPS21, RPS24, RPS25, RPS3, RPS3A, RPS4X, RPS6KB1, RRAS2, SHC1
Column: pone.0083988.s003.xlsx-12_eIF4_Signaling_04-25-Symbol

Genes (13): ACAT1, AFMID, EHHADH, HAAO, HADH, HADHB, HSD17B10, HSD17B4, IDO2, KMO, KYNU, L3HYPDH, TDO2
Column: pone.0083988.s003.xlsx-13_Tryptophan_D_04-25-Symbol

Genes (83): AIFM1, APH1B, APP, ATP5F1A, ATP5F1B, ATP5MC2, ATP5PB, ATP5PF, ATPAF2, BACE1, CASP3, CASP8, CASP9, CAT, COX10, COX15, COX17, COX5A, COX5B, COX6A1, COX6B1, COX6C, COX7A1, COX7A2, COX7B, COXFA4, CYB5A, CYB5R3, CYC1, DHODH, FIS1, FURIN, GLRX2, GPD2, HSD17B10, MAOB, MAP2K4, NDUFA1, NDUFA10, NDUFA12, NDUFA2, NDUFA3, NDUFA5, NDUFA6, NDUFA7, NDUFA8, NDUFA9, NDUFAB1, NDUFAF1, NDUFB10, NDUFB2, NDUFB3, NDUFB4, NDUFB5, NDUFB6, NDUFB7, NDUFB9, NDUFS2, NDUFS3, NDUFS4, NDUFS6, NDUFV1, NDUFV3, OGDH, PARK7, PRDX3, PRDX5, PSEN1, PSEN2, RHOT2, SDHB, SDHC, SDHD, SOD2, SURF1, TRAK1, TXN2, UQCR10, UQCR11, UQCRC1, UQCRC2, UQCRH, XDH
Column: pone.0083988.s003.xlsx-14_Mito_Function_RF6_vs_RFL-Symbol

Genes (107): AMFR, ANAPC4, ANAPC5, BTRC, CUL1, DNAJB12, DNAJB2, DNAJB4, DNAJB6, DNAJB9, DNAJC12, DNAJC16, DNAJC19, DNAJC4, DNAJC5, DNAJC8, ELOC, FBXW7, FZR1, HLA-A, HLA-B, HSCB, HSP90AA1, HSP90AB1, HSP90B1, HSPA5, HSPA8, HSPA9, HSPB6, HSPD1, HSPE1, MDM2, MED20, PAN2, PSMA4, PSMA7, PSMB1, PSMB10, PSMB2, PSMB4, PSMB5, PSMB7, PSMB8, PSMB9, PSMC1, PSMC2, PSMC3, PSMC5, PSMC6, PSMD10, PSMD11, PSMD12, PSMD13, PSMD14, PSMD2, PSMD4, PSMD5, PSMD6, PSMD7, PSMD9, PSME1, PSME2, SUGT1, TRAF6, UBA1, UBE2A, UBE2D3, UBE2D4, UBE2E2, UBE2F, UBE2G1, UBE2G2, UBE2I, UBE2J1, UBE2L3, UBE2L6, UBE2M, UBE2Q1, UBE2R2, UBE3A, UBE3B, UBE4B, UBR1, UCHL3, UCHL5, USO1, USP1, USP10, USP12, USP15, USP19, USP21, USP22, USP25, USP28, USP3, USP30, USP33, USP38, USP39, USP4, USP5, USP53, USP7, USP8, USP9X, VHL
Column: pone.0083988.s003.xlsx-15_Protein_Ubiq_RF6_vs_RFL-Symbol

Paper: PMC3883653
